Paper: PMC9482625
Source: Rummagene, which extracts columns of genes from supplementary tables. Genes are given as human symbols even where the study used another organism, and not in the table's order.

Column: 41392_2022_Article_1168.nxml--RTKs
Caption: some PTKs decrease TKI binding capacity as a direct mechanism of TKI resistance (Table **1**)  On-target gene mutations of TKI resistanceEGFRFGFRFGFR2FGFR3FGFR4ALKROS1RETNTRKNTRK2NTRK3BTKBCR-ABLFLTKIT
Genes (13): ABL1, ALK, BTK, EGFR, FGFR2, FGFR3, FGFR4, FLT1, KIT, NTRK2, NTRK3, RET, ROS1
